Paper: PMC12088513
Gene lists read by software from the paper's tables and supplementary files (Rummagene). Names were converted to human gene symbols, whatever the organism studied; row order is not kept.

Column: pone.0324177.s003.docx-0-Gene
Genes (15): OCRL PLA2G6 CFTR ADD3 LAMA2 TUBB4A HEXA RNASEH2B IQSEC2 IRF2BPL KCNA2 TPP1 NLGN4X STXBP1 DNM1
